Source: Rummagene, which extracts columns of genes from supplementary tables. Genes are given as human symbols even where the study used another organism, and not in the table's order.

Genes (7): IL10, IL6, TNMD, CD46, SCX, CD163, CCR7
Column: 13287_2025_4789_MOESM5_ESM.xlsx-Sheet1-Unnamed_1

Paper: PMC12866520
